Source: Rummagene, which extracts columns of genes from supplementary tables. Genes are given as human symbols even where the study used another organism, and not in the table's order.

Genes (20): AGRN, BSG, CABLES1, EDN1, ELL2, FPR2, FUBP3, IMPDH2, MRPL2, MVP, PEX26, PPP1R13L, PRKAR1A, RAB3IL1, RHOF, SERBP1, SLC25A14, THAP9, ZMYND8, ZNF496
Column: jciinsight-10-192837-s168.pdf-0-Gene

Genes (12): HMGN1, IL21, MIGA1, MTUS1, MYL4, PCDH7, SIMC1, TCAIM, TOP1, TSHR, UBALD2, XAGE3
Column: jciinsight-10-192837-s168.pdf-1-Gene

Genes (41): AGRN, BSG, CABLES1, CARD14, CD200, CR1, EDN1, ELL2, EMILIN1, FPR2, FUBP3, GABRA4, HMGN1, IL21, IMPDH2, MAP7, MIGA1, MRPL2, MTUS1, MVP, MYL4, PCDH7, PEX26, PPP1R13L, PRKAR1A, RAB3IL1, RHOF, SERBP1, SIMC1, SLC25A14, SNX32, TCAIM, TCFL5, THAP9, TOP1, TSHR, UBALD2, VPS4A, XAGE3, ZMYND8, ZNF496
Column: jciinsight-10-192837-s170.xlsx-figure_6-Gene_Symbol

Paper: PMC12890495
